Paper: PMC11176646
Gene lists read by software from the paper's tables and supplementary files (Rummagene). Names were converted to human gene symbols, whatever the organism studied; row order is not kept.

Column: mmc3.xlsx-GMC-gene; mmc3.xlsx-PMC-gene
Genes (875): TMBIM1, NDUFA13, LRPAP1, C6orf132, TCF7L2, FAM107B, PDIA3, EIF4H, B4GALNT3, PPP1R11, SLC25A5, TACSTD2, ATP8B1, FBLIM1, PSMB5, ARL14, ZG16B, NDUFS6, RPL10A, ARLN, PRSS3, TM4SF1, BOLA2B, B3GNT5, TSPAN15, PABPC1, MGST3, RPL28, GALNT5, DNAJB1, INAVA, ATP5MJ, DDX21, MYDGF, MT1X, ADIRF, FKBP2, SLC44A2, MT-ATP6, CCDC124, RPS19, TOP1, GLUL, VPS28, MUC6, CORO1C, PHPT1, RAB7A, CLINT1, OCIAD2, PSME2, HERPUD1, LIPF, RPL15, GTPBP4, PPP2CA, CDC50B, UBL3, COTL1, MYO5B, F2RL1, CYSTM1, RPS13, PLP2, SRSF2, UAP1, RBMX, SQSTM1, PLAAT4, ATP5MK, IFI27L1, HSPH1, TUBB2A, PRDX1, ZFP36, RAB5C, AZIN1, DPM2, ELOB, HLA-DRB1, BBLN, ARPC1A, RANBP1, SYPL1, NUCLEOLIN, SOD1, TMC5, PCBP2, TRAK1, TSC22D3, RPS5, SSR4, VPS37B, NPM1, PMAIP1, RPL41, RPL7, SYTL2, CCDC167, MT-CO3, DCTPP1, GFUS, SERPINA1, RPS18, DNPH1, TMEM9B, MIA, BEX3, YWHAH, RFLNA, CFDP1, RASSF6, PPIF, IDH2, NDUFC2, DUSP5, PCBP1, SH3BGRL2, S100A6, STX3, CHMP4B, JUND, CCL20, MUC1, SEC61B, AURKAIP1, TMEM230, RBIS, PFDN4, ARPP19, MCRIP2, LMO7, DEFB1, CTTN, TNFRSF1A, MT1G, ANKRD10, MAL2, CAMTA1, SLC7A8, MSLN, RGS5, STAU1, TRIB1, MANF, FDPS, S100A14, AKR1B10, GTF3C6, RNF213, SLC25A6, SOSTDC1, TMEM106C, NKX6-2, DYNLL1, H1-0, EMP1, TRNP1, DUSP1, CEBPB, MARCKS, AGR2, ASRGL1, ATP5MC1, RNF128, SCGB2A1, FAM162A, PDIA6, GADD45B, TOMM7, FOSB, RAC1, DEDD2, NARS1, EPHA2, S100A16, RPA3, GAREM1, LAMB3, UBB, NAP1L1, REG4, MAPK1IP1L, SMIM22, CLDN3, NDUFV2, EIF4G2, MT1H, SERPINB6, SLC6A14, MSMB, SERTAD1, LGALS4, NEDD9, ARL4C, OAS1, ZFAND5, MRPS18A, PKIB, H2AZ1, APOL1, SULT1C2, COX4I1, IFI6, SBDS, BTG1, SGSM3, HES1, PSMB10, MAP2K3, CAT, SSBP3, MMP1, HLA-DPB1, DSP, VDAC1, UBE2B, H2AZ2, ATP5MF, RBP2, HACD3, RPL18A, LGALS9B, G3BP1, COXFA4L3, ERRFI1, RPSA2, UGCG, HSPE1, APP, TMEM59, FAM3D, ID2, HNRNPA0, MICOS13, COX6A1, CXCL2, RPS2, YOD1, ENO1, CEACAM6, RPS27A, MIDN, RAP2B, TMSB4X, GNAS, ABHD14B, ATP5PB, NANS, GSTK1, PI3, COX5A, YWHAE, CYB5A, OASL, SGK1, HNRNPF, PTMA, TFF1, ALDH3A2, COX6B1, NET1, TCEAL9, PRDX4, MAPK6, RIOK3, ISG15, EIF3B, BUD31, ACTB, RAB11A, ADD3, S100A11, MT-ND3, IER3, SRCAP, HSPA1A, UQCRC1, MT-ND6, ZNF593, EIF4A2, LMNA, RPL37A, RPS23, UQCRH, IFITM3, HNRNPDL, TSC22D2, SPATS2L, ADIPOR2, VSIG1, ATP5MG, MT-ND1, AADAC, EEIG1, RRBP1, NME1-NME2, PKM, AOC1, CHCHD10, LGMN, CD164, NDUFA12, PTP4A1, ROMO1, IRF6, CHMP1A, PDCD4, TNFRSF21, ALDH1A1, RPS9, PHGR1, CHP1, IFNGR2, OAT, MTDH, HBB, MT1F, PIM1, TMEM134, BRI3, LMO4, RPL13, CAVIN3, MARCKSL1, PHLDA1, FAM120A, RAB5IF, PYCARD, SSR3, CSRNP1, CAPN8, CNOT12, ATP6V1G1, CTNNBL1, NBEAL1, RNF103, ALDH3A1, WDR1, POLD4, RHPN2, DUSP4, IL32, LRRFIP1, MLPH, PABPN1, EFNB2, SRSF6, ETFB, PARK7, KLF2, ISOC2, ANXA11, H3-3A, CHMP5, SPTBN1, HLA-DRA, GDF15, PPIB, HLA-F, BCAR1, ALG5, FOSL1, CLTB, SUMO2, HNF4A, UBE2D3, CYCS, NDUFAB1, ADI1, EIF4E, PARD6B, AAMDC, GAST, UBA7, FKBP1A, EHD1, HLA-DQB1, ETHE1, ZFAND6, MORF4L2, ARPC1B, JUP, CSDE1, RPL22, ERBB3, PRAP1, CRELD2, KCNE3, CYC1, MGST1, IL1RN, CAPZA2, UBC, SON, TOB1, RAB5B, NDUFB7, LGALS9C, PSAPL1, B4GALT1, ANKRD36, ZFAND2A, SNX9, CLDN18, MT-CO1, BAIAP2L1, MRPS33, PRSS8, MT-CYB, ITGB4, NUDT8, CTSC, YPEL5, MLEC, YWHAZ, PPDPF, RASEF, REG3A, FOXQ1, PSMB8, LYZ, BCL10, ANXA1, MT2A, CIRBP, ELL2, CD44, CA9, KRT10, HLA-DMA, RPL6, MT-ND5, CDC42, JUN, PTBP1, KDM6B, CMPK1, CBR1, GOLM1, CCL28, RSL24D1, TAX1BP3, NUPR1, TMPRSS2, HNRNPU, CD74, SOX9, MT-ND4L, EPCAM, RPS3A, TIPARP, ATOX1, DDX17, PRELID1, ARHGDIA, CFI, LAD1, ATP5IF1, IFRD1, HINT1, KRT20, BAIAP2, JCHAIN, PGC, MT-ND4, RPL17, LRATD2, ERBIN, GLRX, CELF1, SDF2L1, PLXNB2, MUCL3, HMGA1, HP1BP3, RNPS1, PPP1CB, RPS27L, AKAP9, SEC61A1, EIF4EBP2, DSC2, NDUFAF8, CCND1, CDKN1A, LAMTOR1, UQCRB, GPX2, MTHFD2, ARHGAP21, IFI27, RPL26, RNASE4, SELENOW, UCHL3, ITPR3, ATP6V0D1, ELAVL1, LPCAT4, TMT1A, RAB11FIP1, DYNLRB1, RETSAT, TCEA3, ARF4, GKN1, MICOS10, SDCBP, ATP5F1C, DDA1, HSP90B1, SNRPE, MIF, CTSE, IMP3, HPGD, SLC38A2, WEE1, EFCAB14, HMGCS1, SLC25A25, DDT, CAPZB, NACA, SMIM14, HSPA1B, CNIH4, DBI, KDELR2, TNRC6B, GUK1, TRIM16, SOX21, EIF1AX, SGMS2, CCDC107, AKR7A3, LGALS3, PSMB9, CTNND1, NDRG1, CAPG, GABARAP, CDHR5, TARS1, OTUD1, VSIG2, FASN, COPE, FOXA3, MUC13, JPT1, GCNT3, GSN, RNASE1, ATP1B1, JOSD1, NDUFS5, ARID3B, GNAI3, EIF5B, FABP5, FUS, EGR1, REG1A, TES, S100A10, CAPN9, ITPRID2, DSG2, CST3, TPI1, EPN1, GALNT6, PTTG1IP, MALL, SELENOM, ZFP36L2, LRRC8A, PPA1, TFF2, LDHB, PLLP, NDUFS8, ATP5MC3, NFKB1, FABP1, MORF4L1, REP15, GABARAPL2, MED10, RPS15, VAMP8, TENT5A, TFF3, TESC, PRR15L, TRA2B, CHURC1, CYP2S1, PRDX5, BCAS1, TAGLN2, GCLC, MSMO1, LCN2, SSBP1, C1QBP, DYNC1I2, CXCL17, YTHDC1, RHOF, EPS8, FOS, TSC22D1, PIP4K2C, SLC9A1, IGLL5, ZDHHC3, FHL2, SPTSSB, AHR, MIX23, CLU, WFDC2, TSPYL1, BPIFB1, UBE2R2, KLK11, FRMD4B, UGP2, KLF5, RPS24, NFKBIB, ABLIM1, ATF3, SCP2, ATP5PO, PSMB2, INO80C, NAA38, SNRPF, CARD16, KRT7, BZW2, NDUFS7, TRA2A, AKR1C1, PSAP, ARF6, HLA-E, SOD2, ZFP36L1, U2AF1, ACTG1, CKLF, LGALS9, CFL1, LY6E, NUCB2, EEF2, IP6K2, GAPDH, PIGR, PRDX2, MT1E, LSM3, HMGB2, TAP1, NR0B2, SFN, IFI35, TRIM31, MAFF, GSDMD, VAPA, SRSF3, SUN1, VAMP2, HLA-A, HLA-DRB5, ABHD2, MCL1, ATP5F1D, RPS4Y1, TUBA1C, GKN2, EZR, PPP1R15A, SVIP, SFTA2, SDC4, UPP1, CALM2, CCL15, DHRS7, CLK1, FAM177B, ANG, CHMP1B, CISD2, TRIM28, GOLPH3, IDH3G, TSLIG1, MRPL12, TMEM248, SERPINB5, C3orf52, ABCC5, ELF3, TICAM1, DDX60, SEC11C, SLPI, GALE, STX12, FA2H, CLDN4, SNRPG, STMN1, PTGES2, TRAF4, TNIP1, YBX1, RAB10, LASP1, LMAN1, SUCLG2, ARGLU1, LAMTOR3, HNRNPH1, PLCD3, PLEKHJ1, COQ10B, SFPQ, TMEM219, TMEM45B, HLA-C, SPINT1, JMJD1C, HSPA5, DR1, RPL34, NDUFV1, SPCS1, HSD17B4, TUBB4B, VASP, MAPK3, CYBA, ZSWIM6, DAZAP2, RHOA, EIF1, ITPKC, LPCAT3, MUC5AC, PSME1, ERLN, EIF3F, ZBTB43, ETS2, NME1, VMP1, PSMA3, ABHD17C, B3GNT7, PLAC8, SCO2, SACK1G, BAG1, NDUFA1, MDK, PTRHD1, UQCRQ, DDX5, CXCL1, S100P, ANKRD36C, RPLP2, F11R, NDUFB10, HSPD1, NCOR1, CA2, LDLR, NHERF2, HLA-DPA1, ATP5F1B, COX5B, TMEM160, MAPKAPK2, BIRC3, MPC2, HMGCS2, DDX3X, PDZK1IP1, COX7B, MT1M, B2M, SPINK4, GCNT1, ATP5F1E, SRSF5, AHNAK, PSCA, BIRC2, RPS16, LTF, TXNDC17, PTGER4, SLC3A2, RAD23A, JAG1, ALDOA, ASS1, UGDH, RAP1A, BCL3, SCD, SELENOS, ATF4, EIF3J, SLC39A11, ARHGAP12, RPN2, KLF6, IST1, MEAF6, OPTN, FCGBP, UBE2N, PDIA4, RPL27A, BST2, UBXN4, KLF4, POMP, RHOB, BTG2, SDCBP2, RPS27, PABPC4, TSPAN3, CALM3, TPD52, PLEC, HNRNPK, ELOVL1, SMIM30, ATP5F1A, PDLIM5, MTHFS, MT-CO2, CXCL3, EEF1D, GAK, ATP5PF, NQO1, GPX4, DMBT1, RPL21, MUC17, SH3BGRL3, ESRRA, HPRT1, MUC4, CLDN7, FAR1, DBNL, MRPL41, SLC67A1, NDUFB3
